Paper: PMC13557589
Gene lists read by software from the paper's tables and supplementary files (Rummagene). Names were converted to human gene symbols, whatever the organism studied; row order is not kept.

Column: KAUP_A_2668653_SM0874.docx-0-Unnamed_0
Genes (8): ATG5, GABARAP, GABARAPL1, GABARAPL2, MAP1LC3A, MAP1LC3B, MAP1LC3C, RB1CC1
